Paper: PMC11667996
Source: Rummagene, which extracts columns of genes from supplementary tables. Genes are given as human symbols even where the study used another organism, and not in the table's order.

Column: 12967_2024_Article_5998.nxml-Table_3-Target
Genes (9): CALD1, PAK4, KIF26A, DUSP6, CDK2, MACC1, RASSF6, SLC34A2, KPNA2
